Paper: PMC13712274
Gene lists read by software from the paper's tables and supplementary files (Rummagene). Names were converted to human gene symbols, whatever the organism studied; row order is not kept.

Column: v1.xml-Table_4-Target
Genes (7): KAT2A, SIRT5, SIRT2, KAT5, EP300, PDK4, VDAC2
